Gene lists read by software from the paper's tables and supplementary files (Rummagene). Names were converted to human gene symbols, whatever the organism studied; row order is not kept.

Genes (38): CCDC181 RPTOR IHO1 CCDC184 SELENOW PTPRN PAX6 DBX1 PRKAR1B TAMALIN SHCBP1L MACF1 L1TD1 GAL3ST3 PCDHGA4 FOXA2 CSMD3 SCRT2 CPXM1 ZNF177 FEZF2 SST USP44 SLC7A14 GRM1 TLX1 KLHDC7B TULP1 TNR VAX1 GPRC5B ZNF454 RYR2 TBR1 TTBK1 C1orf94 ALX1 MACROH2A1
Column: v1.xml-Table_II-Unnamed_0

Genes (11): TULP1 GPRC5B VAX1 SHCBP1L TTBK1 L1TD1 GRM1 ZNF454 TBR1 KLHDC7B RPTOR
Column: v1.xml-Table_III-Unnamed_0

Paper: PMC5505167
